Paper: PMC9168800
Gene lists read by software from the paper's tables and supplementary files (Rummagene). Names were converted to human gene symbols, whatever the organism studied; row order is not kept.

Column: Table_2.xlsx-MITOCHONDRION-Unnamed_1
Caption: resulted as upregulated in TINK. The detailed lists of genes may be found in **Supplementary Table S2**  Detailed lists of misregulated genes derived from Gene Set Enrichment Analysis  Click here for additional data file
Genes (92): ACO2, ADH1A, ADH6, AKR1C1, ALDH3A1, ALDH3B2, AOX1, ATP4A, ATP5F1A, ATP5F1D, ATP5MC2, ATP5MC3, ATP5MF, ATP5MG, ATP5PO, ATP6V0B, ATP6V0C, ATP6V1B2, BSG, COQ2, COX17, COX5B, COX6A2, COX6B2, COX7A1, COX7A2, COX8A, COXFA4, CS, CYC1, CYP1A2, CYP2D6, CYP2E1, D2HGDH, EPHX1, ETFB, GSTA2, GSTA4, GSTM3, GSTM5, GSTO1, GSTO2, GSTP1, HSCB, HSPA9, IDH3A, L2HGDH, LDHB, MAOA, MGST3, MTX1, NDUFA10, NDUFA11, NDUFA13, NDUFA5, NDUFAB1, NDUFB3, NDUFB4, NDUFB5, NDUFB7, NDUFB8, NDUFB9, NDUFC1, NDUFC2, NDUFS6, NDUFV1, NDUFV2, NDUFV3, OGDH, PMPCA, PPA2, SDHA, SDHC, SDHD, SLC25A4, SUCLA2, TIMM10, TIMM10B, TIMM17A, TIMM17B, TIMM22, TIMM50, TIMM8B, TOMM22, TOMM40, TOMM7, UCP3, UGT2B10, UQCRC1, UQCRH, UQCRQ, VDAC1

Column: Table_2.xlsx-GLUCOSE-Unnamed_1
Genes (45): ACSS1, ADH6, ALDH1B1, ALDH3A1, ALDH3B2, ALDOA, ALDOB, ALDOC, CALM2, CALM3, ENO1, ENO2, G6PD, GAPDH, GCK, GOT1, GOT2, LDHAL6A, PC, PCK2, PFKFB2, PFKL, PFKP, PGAM1, PGAM2, PGD, PGK1, PGM1, PHKG1, PKLR, PKM, PPP2CA, PPP2CB, PPP2R1A, PRKACA, PRKACB, PRPS1, PYGB, PYGM, SLC25A1, SLC25A11, TALDO1, TKT, TKTL1, TPI1

Column: Table_2.xlsx-CELL_CYCLE-Unnamed_1
Genes (194): ACIN1, ACSS1, AKT1, ANAPC11, ANAPC5, ARIH2, ASB12, ASB6, ATG7, AURKA, AURKB, BAX, BCAP31, BIN1, BTRC, BUB3, CAMK2B, CASP2, CCNB3, CDC14A, CDC20, CDKN1A, CDKN1B, CDKN2A, CEBPB, CEBPD, COP1, CTNNB1, CUL7, CYP1A2, DBNL, DEDD, DFFA, DST, DTX3L, DUSP4, EIF3E, ELK1, ELOC, EPAS1, ESPL1, EVPL, FAS, FASN, FBXO17, FBXW11, FDXR, FGG, FLT1, FOXO1, GAB2, GADD45G, GDF15, GGT7, GPX2, GSTA2, GSTA4, GSTM5, GSTO1, GSTO2, GSTP1, H1-2, H1-3, H1-4, HCK, HIF1AN, HOXA10, HSF1, HSP90B1, HUS1, IKBKG, IL4R, IL6ST, IRAK1, IRF1, ITGB4, JAG2, JUNB, LBP, LMNA, LRRC41, LRSAM1, MAD2L2, MAP2K3, MAP3K3, MAP3K4, MAP3K6, MAPK11, MAPK14, MCM2, MCM5, MCM7, MDM2, MEF2D, MFGE8, MGST3, MKRN1, MYC, NEDD4L, NFKB2, NFKBIB, PAPSS1, PEA15, PELI2, PGK1, PIAS1, PIAS3, PIK3CA, PIK3R1, PIN1, PLK3, PML, PRKCD, PRKN, PSMA1, PSMA4, PSMA5, PSMA6, PSMB1, PSMB2, PSMB3, PSMB5, PSMB6, PSMB8, PSMB9, PSMC1, PSMC2, PSMD10, PSMD11, PSMD13, PSMD2, PSMD4, PSMD5, PSMD6, PSMD7, PSMD8, PSMD9, PTPN11, PTTG1, RAC1, RAD21, RBX1, RFC5, RNF123, RNF41, RPS6KA2, SAA1, SERPINA1, SFN, SIGIRR, SIRT7, SLC11A2, SMC3, SOCS1, SOCS3, SOS1, SPSB1, SPSB4, SPTAN1, STAT1, STAT3, SULT1A2, SULT4A1, TAOK2, TFDP1, TGFB1, TIMP1, TP53I3, TP73, TRAF4, TRIM11, TUBA1A, TUBB2A, TXN, TYK2, UBA52, UBE2A, UBE2D1, UBE2E3, UBE2F, UBE2G1, UBE2G2, UBE2L3, UBE2L6, UBE2O, UBE2S, UBE3B, UBE3C, UBE4A, UGT2B10, VAV1, VHL, WSB1, XRCC6
